Paper: PMC8650708
Source: Rummagene, which extracts columns of genes from supplementary tables. Genes are given as human symbols even where the study used another organism, and not in the table's order.

Column: DataSheet_1.docx-1-Supplemental_Table_2_Broad_staining_panel_for_mass_cytometry
Caption: contacts attending the TB Centre, Dept of Infectious Diseases Karolinska University Hospital Stockholm ( **Supplemental Table 1**)  Click here for additional data file
Genes (16): IL7R, CD7, B3GAT1, CD5, CD44, NCAM1, KLRB1, CD14, CD27, PTPRC, IL3RA, CD38, PECAM1, CD33, CD4, CD19

Column: DataSheet_1.docx-2-Supplemental_Table_3_Intracellular_staining_panel_for_mass_cytometry
Caption: contacts attending the TB Centre, Dept of Infectious Diseases Karolinska University Hospital Stockholm ( **Supplemental Table 1**)  Click here for additional data file
Genes (7): IL6, IL17A, TNF, IL2, IL5, IL10, IL4

Column: DataSheet_1.docx-4-Supplemental_Table_5_Membrane_and_intracellular_staining_panel_for_flow_cytometry
Caption: contacts attending the TB Centre, Dept of Infectious Diseases Karolinska University Hospital Stockholm ( **Supplemental Table 1**)  Click here for additional data file
Genes (9): CD8A, PTPRC, CD33, NCAM1, CD4, IL6, CD19, IL2, TNF
